Paper: PMC8083807
Source: Rummagene, which extracts columns of genes from supplementary tables. Genes are given as human symbols even where the study used another organism, and not in the table's order.

Column: ijmm-47-06-04948.nxml--Gene
Caption: related to endometriosis were identified and classified in each one of the seven patients (**Table II**)  Major SNP cases identified in the seven patients with endometriosisCYP1B1GREB1MUC4CYP19A1TP53LAMA5MUC2CYP17A1MIR4713HGIF1ANAT2IL16ICAM1IL1ACYP11B1TYK2MTHFRMLLT10HSD17B1PGRPTPN14HOXC9FN1SKAP1FPICALD1NFILZFSHBPKN2SYNE1CD109TRPS1RMND1
Genes (30): CALD1, CD109, CYP11B1, CYP17A1, CYP19A1, CYP1B1, FN1, FSHB, GREB1, HOXC9, HSD17B1, ICAM1, IL16, IL1A, LAMA5, MLLT10, MTHFR, MUC2, MUC4, NAT2, NFILZ, PGR, PKN2, PTPN14, RMND1, SKAP1, SYNE1, TP53, TRPS1, TYK2
